Paper: PMC9697557
Source: Rummagene, which extracts columns of genes from supplementary tables. Genes are given as human symbols even where the study used another organism, and not in the table's order.

Column: polymers-14-04987.nxml--Unnamed_8; polymers-14-04987.nxml--Composite_Brand; polymers-14-04987.nxml--Composite_Brands
Caption: of EM values of the tested composites according to time intervals are presented in **Table 7**  Multiple comparison of EM (gPa) values of the composites according to time intervals24 hOCAFXOSDOESZCVUTotal
Genes (5): ART4, BGLAP, STS, FOXO4, MID1
